Gene lists read by software from the paper's tables and supplementary files (Rummagene). Names were converted to human gene symbols, whatever the organism studied; row order is not kept.

Genes (16): TBP, ICAM1, CD14, OCLN, ABCC1, UBC, ABCB1, CD163, ACTB, VCAM1, FCGR3A, ABCG2, GAPDH, PPIA, B2M, CDH5
Column: 41380_2018_235_MOESM3_ESM.xlsx-Sheet1-Unnamed_1
Caption: In the DLPFC, eight brain endothelial cell related transcripts were chosen to represent transporters (ABCB**1**)  Supplementary table 1

Paper: PMC7156343
